Paper: PMC7338327
Gene lists read by software from the paper's tables and supplementary files (Rummagene). Names were converted to human gene symbols, whatever the organism studied; row order is not kept.

Column: 13568_2020_1057_MOESM3_ESM.doc-0-Gene_Name
Caption: “S120-Vs-S24” groups (Additional file 1: Tables S1, Additional file 2: Table S2, Additional file **3**)  Additional file 3: Table. S3. Representative up-regulated proteins in the serum of the “S120-Vs-S24” stage with a 2.0-fold change
Genes (12): AKR1B1, CLCA1, CSF1R, CST3, IGFBP2, LPL, LTF, MMP9, PECAM1, PGLYRP1, S100A9, TGFBI

Column: 13568_2020_1057_MOESM2_ESM.doc-0-Gene_Name
Caption: related to the cellular component, molecular function, and biological processes. As shown in Fig. **2**  Additional file 2: Table. S2. Representative up-regulated proteins in the serum of the “S120-Vs-S0” stage with a 2.0-fold change
Genes (18): C7, C8G, CKM, CRP, CSF1R, EEF1G, FGF11, GOT1, LYZ, MAPK14, MBL2, MRC1, PECAM1, PNP, PRDX2, PSMB1, TGFB2, VTN

Column: 13568_2020_1057_MOESM4_ESM.doc-0-Gene_Name
Caption: function (MF), and biological process (BP). Comparisons were made of up-and down-regulated proteins in the“S2**4**  Additional file 4: Table. S4. Representative down-regulated proteins in the serum of the “S24-Vs-S0” stage with a 2.0-fold change
Genes (10): APOM, CKM, EEF1G, FCN1, GOT1, GPI, MAPK14, PKM, PPIC, TGFB2

Column: 13568_2020_1057_MOESM1_ESM.doc-0-Gene_Name
Caption: (MF), and biological process (BP). Comparisons were made of up-and down-regulated proteins in the“S24-Vs-S0”, “S**1**  Additional file 1: Table. S1. Representative up-regulated proteins in the serum of the “S24-Vs-S0” stage with a 2.0-fold change
Genes (13): C7, CRP, CSF1R, EEF1G, FGF11, GSTP1, HSP90AA1, MBL2, MRC1, PRDX2, TGFB2, UBE2L3, VTN

Column: 13568_2020_1057_MOESM5_ESM.doc-0-Gene_Name
Caption: Table S2, Additional file 3: Table S3, Additional file 4: Table S4, Additional file **5**  Additional file 5: Table. S5. Representative down-regulated proteins in the serum of the “S120-Vs-S0” stage with a 2.0-fold change
Genes (9): AFP, BTK, C1QTNF3, CFB, F13A1, HSP90B1, IGFBP6, RAN, TPI1

Column: 13568_2020_1057_MOESM6_ESM.doc-0-Gene_Name
Caption: Table S3, Additional file 4: Table S4, Additional file 5: Table S5, Additional file **6**  Additional file 6: Table. S6. Representative down-regulated proteins in the serum of the “S120-Vs-S24” stage with a 2.0-fold change
Genes (12): BTK, C7, CASP3, CDC42, CLIC1, F13A1, GDI2, HSP90AA1, PKM, SOD1, SPP1, TUBB
